Paper: PMC9682154
Source: Rummagene, which extracts columns of genes from supplementary tables. Genes are given as human symbols even where the study used another organism, and not in the table's order.

Column: fped-10-1004485.nxml--Family
Caption: the disease (7, 8). Although BTHS has been widely reported, prenatal cases are rare (**Table 2**)  Characteristics of previously reported prenatal cases of Barth syndromeF1F2F3F4F5F6F7Our study
Genes (5): ATP5PF, F2, F3, F5, F7
